Source: Rummagene, which extracts columns of genes from supplementary tables. Genes are given as human symbols even where the study used another organism, and not in the table's order.

Genes (112): EPC1, IKZF1, IGF2BP3, KDELR2, MEX3B, PTGS1, PTEN, CBX7, PLEKHA1, ST7L, CCNJ, QSOX1, PIK3R3, ZNF385D, PPT1, EIF4EBP2, C1orf122, BNIP3L, MPP1, MAP3K5, TRA2B, WNK1, ANK1, ZBTB47, IGF1, FAM13A, RSBN1, TIRAP, RAB1B, SORBS1, MATR3, DNAJB12, PPP6R2, PHTF2, LYST, OPCML, RHOC, RTN3, PPP1R12A, SEC62, KPNB1, ALDH5A1, NR5A2, SYT7, TMEM71, CPEB3, KCNJ11, SOX5, YWHAQ, ATG2B, KCNJ10, SPRY4, IPCEF1, PHF23, DMD, BRIP1, EPG5, ARHGAP24, TNRC6B, DCAF10, ABLIM2, SCN5A, GMFB, PFKFB2, PAK2, PIK3R1, YWHAG, ZFP91, ANLN, GALNT15, GALNT4, TNFRSF12A, ASXL2, MTF1, SBDS, TTN, KANK1, FAM216B, MKNK2, PIH1D2, TNFRSF1B, MLF2, EPB41L4B, CYBRD1, SIDT1, SNX4, ARL4A, EOMES, TRIM3, SUN2, RUNX1T1, INPP5B, CREBRF, SLC25A37, SLC2A3, IRS2, MBNL2, ZC4H2, ESR1, AKAP13, CEBPA, TENT5C, FAM107B, CTNND1, RMND5A, TGFBR2, EDEM3, DCAF12, PLPP3, CAMK2A, LIMK1, SECISBP2
Column: pone.0048086.s006.xls-Sheet1-Unnamed_1
Caption: in a set of 199 pairs represented by 67 miRNA/miRNA* and 116 target mRNAs (**Table S5**)  The Pearson’s correlation (r) for each of the 67 miRNAs and its predicted mRNA targets across all the cell line samples. (XLS)  Click here for additional data file

Paper: PMC3485010
